Gene lists read by software from the paper's tables and supplementary files (Rummagene). Names were converted to human gene symbols, whatever the organism studied; row order is not kept.

Genes (8): ACACB CDK5RAP3 ESYT3 MRAS PEX19 PLA2R1 SFT2D2 TTLL4
Column: ijms-23-09624.nxml--Gene1
Caption: be significant with the Empirical Brown method (Bonferroni’s adjusted p-value = 3.60 × 10–8, **Table 1**)  Top 10 significant results of DCG analysis. The degree of coexpression is represented with correlation coefficientsITPK1IFT140ZNF667PDE7ACMYA5LDHBABCD1JMJD7DTX3RAD50

Genes (10): ABCD1 CMYA5 DTX3 IFT140 ITPK1 JMJD7 LDHB PDE7A RAD50 ZNF667
Column: ijms-23-09624.nxml--Gene2

Paper: PMC9455665
